Paper: PMC1824711
Source: Rummagene, which extracts columns of genes from supplementary tables. Genes are given as human symbols even where the study used another organism, and not in the table's order.

Column: pone.0000323.s006.xls-Adenocarcinoma-Supplement_6
Caption: 6 of 6 islet cell tumor samples from all normal tissues (Table 2 and **Data S6**)  Identification of candidate genes capable of discriminating pancreatic adenocarcinomas or islet cell tumors from a diverse collection of normal human tissues. Putative secretory or membrane proteins enriched in pancreatic adenocarcinomas or islet cell tumors in the current study were examined in the context of a wide variety of normal tissues reported in reference [9].(0.05 MB XLS)  Click here for additional data file
Genes (11): COL17A1, MMP14, LGALS4, TSPAN8, CTSE, LAMC2, CEACAM7, ITGA2, AGR2, GPX2, GPRC5A

Column: pone.0000323.s006.xls-Islet_cell_tumors-Supplement_6
Genes (12): PCSK2, SCG2, TTR, FGB, PTPRN2, INSM1, QPCT, SERPINA1, ARF3, PEX7, RASSF7, SCG5

Column: pone.0000323.s005.xls-1_Islet_Cluster-Unnamed_1
Caption: synaptophysin (SYP), peptidylglycine α-amidating monooxygenase (PAM), dopa decarboxylase (DDC), and somatostatin receptor 1 (SSTR1) (**Data S5**)  List of genes within the islet cell tumor cluster. Annotated list of genes identified by SAM that are differentially expressed in islet tumors compared to all other pancreatic tissues in the dataset.(0.43 MB XLS)  Click here for additional data file
Genes (191): RUFY3, EXOC7, CACNA2D2, GRSF1, ATP9B, AACS, SH3GL2, IPO9, RRBP1, HLF, TEX12, GET1, POT1, CHGB, SOX3, DNAJB5, PTOV1, PAX5, ATP8A1, ZNF507, TTR, MRPL48, ABCB1, PRLR, BCAR1, IER3IP1, TSPAN7, ARHGAP35, ACTR6, NAPA, PGRMC2, OCRL, DGKE, MKKS, ABHD16A, SERPINA6, MTHFD2L, SCGN, TRIM21, SPIN3, GLS, CLGN, B3GALT2, POMT2, HDHD2, DHX40, QPCT, GABRB3, NPHP4, QDPR, SLC38A4, DHX35, SREK1, AXL, GC, SLC22A17, GNAS, USP20, SPOCK3, F10, SLC25A14, CALM1, RBCK1, DPP6, CD99L2, RCBTB1, DPP7, SMARCA1, INSM1, SPAG9, SERPIND1, SEZ6L, PLPPR2, LUC7L3, ATP6V0A1, ICA1L, PCLO, SERF1A, MYO10, TMOD1, TMEM260, HMX1, TUSC3, LRP6, PRPF40B, ZCCHC3, SALL2, TSPYL4, LAMTOR3, LDB3, PDE8B, APOH, CEACAM19, ARMCX3, ZNF302, SMO, DNAJC6, GNAL, ALDH1A1, KIF3B, STXBP1, SLC35F3, CDK20, TBL1X, C1QL1, ZBTB43, CPNE4, GCH1, UNC79, LNX1, EPOR, HBS1L, SSBP4, PEMT, BICD1, NDFIP1, VTN, NAAA, CD80, PTPRN2, CELF3, PARM1, AHI1, OGDHL, SCAMP4, SCG2, ABCC8, LRP11, RCC1L, MARCKSL1, CPLX2, TTC8, NME5, APBB1, SGSM2, NAT14, LIG4, MAN1B1, IFT22, RPRD1A, TMED8, RRP36, WDR35, DZIP1, FIP1L1, NAPB, REV3L, TYK2, MAFB, FUBP3, MLXIPL, PCSK2, ELAVL4, SCG3, ZNF397, GKAP1, PTPRN, ARFGEF3, SYP, CHGA, GALK2, METAP2, CD83, FGB, ZNF594, RASSF7, NARF, NCOA5, TBC1D13, DZIP3, MIS12, ISL1, CGRRF1, GABRA1, RXYLT1, RNF167, MED9, APLP1, PRKAR1A, PEX7, ATPAF1, SRSF11, EVC, STAT5B, CACNA1A, SLC25A29, KIAA0232, WDR7, MATCAP2, AGT, CNPY2

Column: pone.0000323.s005.xls-3_Annot_SAM_Islet_Tumor-Unnamed_1
Genes (65): CALD1, GNAI1, TUSC3, SEZ6L2, ASGR1, PCSK2, FGB, TTR, QDPR, PTPRN2, RASD1, CFH, HPS3, AQP3, GPX3, SCG2, PARM1, HMGB3, ADH1B, SMARCA1, FBLN1, LRP11, QPCT, TMED8, GLS, SLC25A29, TM4SF4, HMX1, ACSL1, PDK4, TSPAN7, PAM, SERPINE2, WDR7, DPP7, TXNDC17, RASSF7, CALM1, INSM1, AXL, RNASE4, PCP4, RDH11, FKBP11, CHD9, RAP1GAP2, NNMT, SEZ6L, NDFIP1, CD99L2, TRIM21, OCRL, GNAS, SAP18, TTC8, MAFB, BEX1, TMEM260, ASS1, SCAND1, FGA, UGT2B4, CCL15, ALDH1A1, PEX7

Column: pone.0000323.s003.xls-Table3_CGH_061205_txt-Unnamed_1
Caption: adenocarcinomas were also associated with corresponding areas of frequent DNA copy gains and losses (**Data S3**)  Table of differentially expressed genes identified by SAM in adenocarcinomas whose genomic location showed high DNA copy gains or losses.(0.03 MB XLS)  Click here for additional data file
Genes (59): SORBS2, KIF12, GREM1, LGALS2, BARX1, RGN, PAH, SLC4A4, GSTA2, C2CD4B, ROPN1L, CRIP1, HS3ST1, GCAT, VCAN, MGLL, ALDH1L2, BMP4, FN1, AMDHD1, MET, SPRR1B, SLC1A2, COL8A1, ARSL, ELOVL2, GATM, IMPA2, DCDC2, ERN2, GSTA3, EPB41L4B, LIPH, KCNN4, MTRF1, GMNN, COL16A1, ITGB4, HBS1L, SEC11C, NUCB2, MPZL2, SLC7A2, GRB14, FGFR1, TSPAN7, PRDX4, IGFBP5, LGALS4, INHBA, SCG3, JADE1, PSMD6, FGL1, ZNF248, ABCC8, KRT17, TNS4, CEACAM1

Column: pone.0000323.s002.xls-1_Adeno_1_cluster-Unnamed_1
Caption: on the statistical significance of their differential expression in pancreatic adenocarcinoma versus other samples (**Data S2**)  List of genes within the Adeno 1 and 2 clusters. Annotated gene list identified by significance analysis of microarrays versus all other non-adenocarcinoma pancreatic tissues. Only the 31 adenocarcinomas grouped together in Figure 1 were used for the analysis. Worksheets also contain analysis for the identification of putative secretory and membrane proteins and genes that are associated with DNA copy gains and losses as determined by CGH. A table of contents is contained in the first Excel worksheet.(1.91 MB XLS)  Click here for additional data file
Genes (128): LIN9, SULT1C2, ANTXR2, KCNK1, SLC40A1, HOXB2, CDH18, SDC1, CYSTM1, BCL10, ANXA10, EFNB1, LIPH, ADAM15, ITPR3, TM4SF1, ZDHHC3, RNF128, SGCB, ITGA2, LIMA1, PCDH1, S100A10, ARHGAP26, TRIM31, SLC44A2, ACSL5, B3GNT3, NAP1L4, GIPC1, SDCBP2, APOL3, HS3ST1, RUSC1, MCU, KLF5, CA13, ITGB6, FHL2, EPS8L3, KCNN4, AGR2, ITGB4, SGPP2, SLPI, SLC12A2, TRAK1, GALNT10, ZDHHC7, LCN2, CAPN5, MPZL2, ALDH5A1, SLC9A1, GPRC5A, CTSE, ELOVL1, SYTL2, LAMC2, PLEK2, SLC44A1, PSCA, GJB2, KRT15, CYP2S1, ERN2, ANO1, SFN, CEACAM1, MET, INF2, EFNB2, ADAM9, GJB3, TSPAN8, CDH3, NFIA, TRIM29, MMP14, PLAT, PARP4, LGALS3, SLC2A1, PSG1, KRT19, TNFRSF21, CD55, SMPD3, SLC45A3, MSLN, OSBPL10, S100P, LMO7, ZBTB7A, ADAM8, GOLM1, TMC5, PELO, CEACAM5, MYOF, TMPRSS4, MGLL, PLAC8, TM9SF3, ROPN1L, ISL2, B4GALT4, CEACAM7, AGR3, FXYD3, GPX2, LAMA3, SERPINB5, COL17A1, REEP3, PCDH7, MALL, ASAP2, CLDN18, GALNT5, ST6GALNAC1, S100A11, KRT17, PI3, KRT13, MST1R, NQO1, LRRC8A

Column: pone.0000323.s002.xls-2_Adeno_2_cluster-Unnamed_1
Genes (46): DDR1, SCNN1A, HNF4A, AP1M2, MECR, LGALS4, LRRC1, KRT6B, MYO5B, ERBB3, SPTBN1, PTPRF, KRTCAP3, F2RL1, CDC27, PARD6B, OCIAD2, RHPN2, EPCAM, PLEKHA6, CLDN3, ANKRD26, CACNA1D, ELF3, KRT8, HSD17B2, ACOT7, SH3BGRL2, PERP, SERINC2, MAL2, CLDN4, DSP, MON1B, SHROOM3, CGN, DSG2, NCOR1, RIPK4, MYRF, ILK, KRT7, GALNT3, TMC4, LAD1, CDH1

Column: pone.0000323.s002.xls-4_Annot_SAM_AdenoCA_genes-Unnamed_1
Genes (179): STRA6, ITGB4, ISG15, NPR3, NBL1, LAMA3, PLAU, NECTIN4, FBN1, THY1, ACSL5, ITGA3, ITGA2, CD55, ANTXR1, SLC2A1, CRIP1, PCDH7, IGLL1, COL16A1, IGFBP5, FAM3D, HS3ST1, COL5A1, AEBP1, TMC5, LAMC2, HOXB7, CCL20, DKK3, SUGCT, CDH11, SLC45A3, MLPH, SCUBE3, GALNT5, KRT13, SWAP70, COL8A2, SERPINB3, SULF1, NCF1, S100A11, MUC5B, PLAT, SPARC, SFN, ISLR, ITGBL1, COMP, TSPAN8, TFAP2A, TRAK1, S100A10, BARX1, COL11A1, COL8A1, ERO1A, FHL2, CLDN18, CXCL3, ANO1, EPS8L3, IL1RN, PLAC8, VCAN, MAL2, CDH3, TRIM29, ITGB6, MMP28, SPRR1B, S100A2, PDLIM7, ANXA10, COL5A2, WFDC2, FXYD3, SDC1, PLEK2, GPRC5A, LGALS3, HK2, ISM1, LCN2, CTHRC1, EFNB2, AGR3, TNS4, COL17A1, THBS2, PLAUR, LIPH, MALL, COL1A2, SGCD, KRT15, BGN, FAP, INHBA, GJB2, CRABP2, IFI27, MUC5AC, MGLL, GJB3, LUM, MMP11, ST6GALNAC1, COL12A1, JPT1, KRT19, TRIM31, MUC13, KRT7, LMO7, NQO1, MET, MMP12, MFAP2, LRRC15, KCNN4, TFF3, KRT5, PSCA, CA9, TNFSF10, SULT1C2, OSBPL10, INPP4B, MMP14, ECM1, SDCBP2, S100P, COL3A1, CEACAM5, DHRS9, MSLN, CTSE, OLR1, COL1A1, B3GNT3, KRT6B, IGFL2, CEACAM1, TMPRSS4, SFXN1, PSG1, CXCL14, KCNK1, AGR2, CDA, CYP2S1, TFCP2L1, GREM1, KLF5, CDH18, LGALS4, PI3, MST1R, ITPR3, SLPI, KRT17, MPZL2, BMP4, CEACAM7, RUNX1, FN1, ROPN1L, GPX2, ACTA2, SLC16A3, SYTL2, MMP2, PCDH1, MYOF, CLDN4, LEF1, ERN2
